Paper: PMC4118741
Gene lists read by software from the paper's tables and supplementary files (Rummagene). Names were converted to human gene symbols, whatever the organism studied; row order is not kept.

Column: v1.xml-Table_2-Associatedgene
Genes (13): APBB1IP, ATF3, CENPN, DRD3, ELMO1, GBF1, GOLIM4, GPC6, HECW2, PRKCE, SH3PXD2A, SORCS2, ZNF536
